Paper: PMC8542085 (part 3 of 5)
Gene lists read by software from the paper's tables and supplementary files (Rummagene). Names were converted to human gene symbols, whatever the organism studied; row order is not kept.

Column: cir-144-1409-s003.xlsx-3L_Data_source_Fig_5E-Unnamed_10
Genes (390): ACAP3, ACOT7, ACTRT2, ADGRB2, ADPRS, AGMAT, AGO1, AGO3, AGO4, AGRN, AGTRAP, AHDC1, AK2, AKR7A2, AKR7A3, ALDH4A1, ALPL, ANKRD65, ARHGEF10L, ARHGEF16, ARHGEF19, ARID1A, ASAP3, ATAD3A, ATAD3B, ATAD3C, ATP13A2, ATP5IF1, AUNIP, AURKAIP1, B3GALT6, BSDC1, C1QTNF12, C1orf159, C1orf167, C1orf174, C1orf216, C1orf94, CAMK2N1, CAMTA1, CAPZB, CASP9, CASZ1, CATSPER4, CCDC28B, CCNL2, CD164L2, CD52, CDA, CDC42, CDK11A, CDK11B, CENPS-CORT, CEP104, CEP85, CLCN6, CLCNKA, CLCNKB, CLIC4, CLSPN, CLSTN1, CNKSR1, COL16A1, COL8A2, CORT, CPLANE2, CPTP, CROCC, CRYBG2, CSF3R, CSMD2, CTNNBIP1, DDI2, DDOST, DFFA, DFFB, DHDDS, DHRS3, DISP3, DLGAP3, DNAJC11, DNAJC16, DNAJC8, DRAXIN, DVL1, E2F2, ECE1, EFHD2, EIF3I, EIF4G3, ELOA, EMC1, ENO1, EPB41, EPHA2, EPHA8, EPHB2, ERRFI1, ESPN, EVA1B, EXOSC10, EXTL1, EYA3, FAAP20, FABP3, FAM110D, FAM131C, FAM167B, FAM229A, FAM43B, FAM76A, FBLIM1, FBXO2, FBXO42, FBXO44, FBXO6, FCN3, FHAD1, FNDC10, FNDC5, FUCA1, GALE, GJA4, GJB4, GMEB1, GNB1, GPATCH3, GPN2, GPR153, GPR157, GPR3, GRHL3, GRIK3, H6PD, HDAC1, HES2, HES4, HES5, HMGCL, HMGN2, HNRNPR, HP1BP3, HPCA, HSPB7, HSPG2, HTR1D, ICMT, ID3, IFFO2, IFI6, IFNLR1, IGSF21, IL22RA1, INTS11, IQCC, ISG15, KAZN, KCNAB2, KDF1, KDM1A, KHDRBS1, KIAA0319L, KIAA2013, KIF17, KIF1B, KLHL17, KLHL21, KPNA6, LAPTM5, LCK, LDLRAD2, LDLRAP1, LIN28A, LRRC47, LSM10, LUZP1, LYPLA2, LZIC, MACO1, MAD2L2, MAN1C1, MAP3K6, MAP7D1, MARCKSL1, MEAF6, MECR, MED18, MEGF6, MFAP2, MFN2, MIB2, MICOS10, MIIP, MMP23B, MNMIP1, MORN1, MRPL20, MRPS15, MRTO4, MTFR1L, MTHFR, MTOR, MUL1, MXRA8, NADK, NBL1, NBPF1, NBPF3, NCDN, NECAP2, NHSL3, NIPAL3, NKAIN1, NMNAT1, NOC2L, NOL9, NPHP4, NPPA, NPPB, NR0B2, NUDC, OSCP1, OTUD3, PADI2, PAFAH2, PANK4, PAQR7, PARK7, PAX7, PDIK1L, PDPN, PEF1, PER3, PEX10, PEX14, PGD, PHACTR4, PHC2, PHF13, PIGV, PIK3CD, PINK1, PITHD1, PLA2G2C, PLEKHG5, PLEKHM2, PLEKHN1, PLOD1, PNRC2, PPP1R8, PRDM16, PRDM2, PRKCZ, PRXL2B, PSMB2, PTAFR, PTP4A2, PTPRU, PUM1, PUSL1, RAB42, RAP1GAP, RBBP4, RBP7, RCAN3, RCC1, RCC2, RER1, RERE, RHCE, RNF19B, RNF207, RPA2, RPL11, RPL22, RPS6KA1, RSRP1, S100PBP, SAMD11, SCNN1D, SDC3, SDF4, SDHB, SELENON, SERINC2, SESN2, SFN, SFPQ, SH2D5, SH3BGRL3, SKI, SLC25A33, SLC25A34, SLC30A2, SLC35E2B, SLC45A1, SLC66A1, SLC9A1, SMIM1, SMIM12, SMPDL3B, SNRNP40, SPATA21, SPEN, SPOCD1, SPSB1, SRARP, SRM, SRRM1, SRSF10, SRSF4, SSU72, STK40, STMN1, STPG1, STX12, SYF2, SYNC, SYTL1, SZRD1, TAF12, TARDBP, TCEA3, TEKT2, TENT5B, TEX46, THAP3, THEMIS2, THRAP3, TINAGL1, TMCO4, TMEM200B, TMEM201, TMEM222, TMEM234, TMEM39B, TMEM50A, TMEM51, TMEM52, TMEM54, TMEM82, TNFRSF18, TNFRSF1B, TNFRSF25, TNFRSF4, TNFRSF9, TP73, TPRG1L, TRAPPC3, TRIM62, TRNAU1AP, TRNP1, TSLIG1, TSSK3, TTC34, TTLL10, TXLNA, UBE2J2, UBE4B, UBIAD1, UBR4, UBXN10, UBXN11, USP48, UTS2, VAMP3, VPS13D, VWA1, WASF2, WDTC1, WNT4, WRAP73, XKR8, YARS1, YTHDF2, ZBTB17, ZBTB40, ZBTB48, ZBTB8A, ZBTB8B, ZC3H12A, ZCCHC17, ZDHHC18, ZMYM1, ZMYM4, ZMYM6, ZNF362, ZNF436, ZNF593, ZSCAN20

Column: cir-144-1409-s004.xlsx-Supp_fig_4E-Unnamed_0; cir-144-1409-s004.xlsx-Supp_fig_5E-Unnamed_0
Genes (6): ACTA2, AFP, KRT14, PECAM1, SOX7, TH

Column: cir-144-1409-s004.xlsx-Supp_fig_11F-Unnamed_0
Genes (6): FABP5, GJA1, GJA5, HEY2, KCNA5, KCNJ3

Column: cir-144-1409-s001.xlsx-1B_WES_results_Munich_cohort-Gene_symbole
Genes (90): ADGRB2, AGPAT1, ALG12, ANK3, ANKRD35, ATF6B, AVIL, BAIAP3, BCL9L, BRCA1, BTBD8, CABLES2, CAMSAP2, CCDC88C, CDK3, CGNL1, CHD7, CPAP, CREBBP, CRYBG2, CSRP3, CYP17A1, CYP2A13, DENND4B, DENND5B, DSP, EIF2AK3, ETS2, FAR1, FGFR1, FGFR2, FHOD1, FOXP4, GLI1, GLI2, HDAC5, IGFBP1, IQGAP2, KAT2A, KIR2DS4, KMT2A, KMT2D, LRIG3, LRP4, LRP6, LRRN1, MAB21L4, MACF1, MCMBP, MFNG, MRPS9, MVP, MYO9A, MYPN, MYRF, NDUFB10, NLRC3, NLRP1, NOTCH2, OBSL1, OR2J2, OSGIN2, PAMR1, PPP2R2B, PTCH1, PTCH2, PWP2, PYROXD1, RAB11FIP3, RLF, RPL23A, RTKN2, SDS, SLC26A6, SLC9A4, SLU7, SPACDR, SYBU, SYNGAP1, TADA2B, TCHP, TNIP3, TRIOBP, TRPC7, UCKL1, WDFY3, WDR25, ZBTB35, ZNF394, ZNF469

Column: cir-144-1409-s001.xlsx-1D_WES_results_PCGC_cohort-Gene_symbol
Genes (440): AAAS, AACS, ABAT, ABCA4, ABL1, ABL2, ACAN, ACE, ACSL6, ACSM5, ADAM7, ADAMTS16, ADGRL1, ADGRL4, ADGRV1, ADH1B, AFG2A, AFM, AGAP3, AGAP4, AHCY, AHNAK, AHR, AK5, AKAP12, AKAP13, AKAP8, AKR7A2, ALG13, ALOX15B, ANKAR, ANKH, ANKRD17, ANLN, ANO10, ANP32A, AP3B2, ARFGEF2, ARHGEF3, ARHGEF5, ARID1B, ARPC2, ASPG, ASPHD1, ASXL3, ATAD3B, BAG4, BAIAP3, BAZ1B, BCL9, BLTP1, BRD4, BRF1, BRWD3, BTN3A3, C22orf39, C3, CA13, CA7, CACNA1A, CADPS, CALML6, CASP9, CCDC171, CCDC88C, CDC5L, CDH20, CDK13, CDKN3, CDR2, CEACAM16, CEP85, CFAP65, CHD4, CHD7, CHMP7, CHST9, CLVS1, CMKLR2, CNKSR3, CNOT6, CNPPD1, COL4A3, CORIN, CR2, CRB1, CTCFL, CTR9, CYP2A6, DCAF12L2, DDIT3, DDO, DENND2A, DENND2B, DENND3, DEPP1, DGKA, DHX8, DIP2C, DLC1, DNAH10, DNAH17, DNM3, DOCK4, DSCAML1, DVL3, DZANK1, EEA1, EEPD1, EGFL7, EHBP1, EIF3D, EIF3H, ENKD1, EPB41L4A, EPPK1, ERBB2, ETS1, EVC, EXD3, EXOC1, EXOC4, EXPH5, FAM124B, FAM76A, FARSB, FCAR, FCHO1, FEM1A, FGFR4, FIG4, FIGN, FKBP8, FMNL1, FNDC3A, FOXI1, FOXK2, FOXM1, FREM2, FRY, FUT9, GAB3, GALNT11, GANAB, GDA, GLA, GLIS3, GNA15, GNPAT, GON4L, GPRC5C, GPT2, GTF2IRD1, GZF1, HAS3, HDAC11, HDDC3, HECTD4, HEPACAM2, HERC4, HHIPL2, HIP1, HIP1R, HIRA, HIVEP2, HK2, HMCN1, HOXA10, HSPA8, HUWE1, HYAL4, IAPP, IFNA4, IFT140, IGF1R, IGF2R, IL36R, INPP5D, INPP5F, IRF5, JMJD7-PLA2G4B, KCNC4, KCNH6, KCNJ16, KCNJ8, KCTD5, KDM5A, KHDC1L, KIAA1549, KIF14, KLF2, KLF4, KLRB1, KMT2B, KMT2D, KPNA1, KRT13, KRT15, KRT74, L3HYPDH, LAMA5, LAMB2, LAMC1, LCE4A, LDAH, LHX2, LIG3, LMTK2, LPA, LRAT, LRP2, LRRC7, LVRN, MAGEF1, MALSU1, MAP10, MAP2K7, MAP6, MAPK15, MAPK8IP2, MAPT, MARCHF2, MCM6, MED20, MGA, MLANA, MMP14, MMP25, MMP9, MON1A, MRM2, MROH1, MRPL1, MRPL28, MTHFD1, MUC4, MX1, MYH6, MYH7B, MYO16, MYO1G, MYO5A, MYO7A, MYRF, NCOA3, NF1, NFKBIB, NIBAN3, NKD2, NOD1, NOD2, NOMO1, NOP58, NOTCH1, NOVA1, NOX1, NOX5, NRG1, NSG1, NSUN6, NUCB1, NUDC, NUP54, NYNRIN, OBI1, OBSCN, OFD1, OPLAH, OR14C36, OR1B1, OR1L3, OR9K2, OSBP, OSGIN1, PAFAH1B3, PCBP3, PCDH10, PCDHA10, PCDHB8, PCDHGA2, PDK1, PDPN, PER3, PGBD3, PHRF1, PI4KA, PIDD1, PIGM, PKD1, PLCD1, PLEKHA5, PLEKHO2, PLS1, PMS2, PNPLA3, POGZ, POLE, PPIH, PPM1M, PPP1R13B, PPP1R3C, PPWD1, PRDM6, PREX2, PRKG2, PSMC4, PSMG3, PSPC1, PTCH1, PTGFRN, QNG1, QTRT1, RAB11FIP4, RABGAP1L, RABGEF1, RACGAP1, RAD17, RARS2, RASGRF1, RBFOX2, RBM27, RDH5, RETREG2, RGS20, RHOT2, RIMS3, RLBP1, RMC1, RNF214, RPEL1, RPL15, RPUSD4, RRAD, RRM1, RUFY2, RUVBL1, SAMD11, SBF1, SCAF11, SCN10A, SCN4B, SCRIB, SEC24A, SELENOI, SETBP1, SETD3, SFXN5, SGSH, SI, SIGLEC5, SIPA1L1, SLC12A5, SLC27A1, SLC6A9, SLCO1B3, SMAD2, SMARCC1, SMG6, SMNDC1, SNAPC5, SNRNP35, SNX18, SPAG17, SPATA31A1, SPG7, SRRM2, SSC5D, SSH2, ST3GAL3, STARD3, SYNM, TAF1L, TBL3, TCF12, TECPR1, TENM4, TEX14, TFDP1, TFE3, TLK1, TLN1, TMPRSS2, TNFRSF25, TOM1, TOP2B, TPD52L1, TPSD1, TPTE, TRIB2, TRIM41, TRMT13, TRMT9B, TRPM8, TRPS1, TSC1, TSHZ1, TTC7A, TTK, TTN, TUBB6, UBC, UBR1, UBXN11, UNC79, UNKL, URB2, USH1C, USP44, USP8, UVSSA, VIPR2, VPS13B, VPS39, VPS4B, WAS, WDR17, WDR37, WDR7, WDR74, WDR90, WWC1, XIRP1, XRCC5, XRN2, ZBTB17, ZBTB7B, ZC3H6, ZDHHC16, ZDHHC18, ZFC3H1, ZHX1, ZNF221, ZNF292, ZNF346, ZNF445, ZNF496, ZNF623, ZNF652, ZNF675, ZW10

Column: cir-144-1409-s001.xlsx-1F_Data_source_Fig_1B_SupFig_I-Unnamed_0
Genes (81): AGPAT1, ANK3, ANKRD35, ATF6B, AVIL, BAIAP3, BCL9L, BRCA1, CABLES2, CAMSAP2, CCDC88C, CGNL1, CHD7, CPAP, CREBBP, CRYBG2, CSRP3, CYP17A1, CYP2A13, DENND4B, DENND5B, DSP, EIF2AK3, ETS2, FAR1, FGFR1, FGFR2, FHOD1, GLI1, GLI2, HDAC5, IGFBP1, IQGAP2, KAT2A, KIR2DS4, KMT2A, KMT2D, LRIG3, LRP4, LRP6, LRRN1, MAB21L4, MACF1, MCMBP, MFNG, MRPS9, MVP, MYO9A, MYPN, MYRF, NDUFB10, NLRP1, NOTCH2, OBSL1, OSGIN2, PAMR1, PPP2R2B, PTCH1, PTCH2, PWP2, PYROXD1, RAB11FIP3, RLF, RPL23A, RTKN2, SDS, SLC9A4, SLU7, SPACDR, SYBU, SYNGAP1, TADA2B, TCHP, TNIP3, TRPC7, UCKL1, WDFY3, WDR25, ZBTB35, ZNF394, ZNF469

Column: cir-144-1409-s001.xlsx-1F_Data_source_Fig_1B_SupFig_I-Unnamed_21
Genes (76): AGPAT1, ANK3, ANKRD35, ATF6B, AVIL, BCL9L, BRCA1, CABLES2, CAMSAP2, CCDC88C, CGNL1, CHD7, CPAP, CREBBP, CSRP3, CYP17A1, CYP2A13, DENND4B, DENND5B, DSP, EIF2AK3, ETS2, FAR1, FGFR1, FGFR2, FHOD1, GLI1, GLI2, HDAC5, IGFBP1, IQGAP2, KAT2A, KIR2DS4, KMT2A, KMT2D, LRIG3, LRP4, LRP6, LRRN1, MACF1, MCMBP, MFNG, MRPS9, MVP, MYO9A, MYPN, MYRF, NDUFB10, NLRP1, NOTCH2, OBSL1, OSGIN2, PAMR1, PPP2R2B, PTCH1, PTCH2, PWP2, PYROXD1, RAB11FIP3, RLF, RPL23A, RTKN2, SDS, SLC9A4, SLU7, SPACDR, SYBU, SYNGAP1, TADA2B, TCHP, UCKL1, WDFY3, WDR25, ZBTB35, ZNF394, ZNF469

Column: cir-144-1409-s001.xlsx-1G_Data_source_Fig_1D-Unnamed_0
Genes (148): ABL1, ACTA1, AGPAT1, AKT1, ANTXR1, APC, AR, ARRB2, ASH2L, ATF1, AXIN1, BCL2, BCL9L, BRCA1, CABLES2, CASP2, CASP9, CCDC85B, CCDC88C, CCNA2, CCNB1, CCND1, CCNE1, CDC42, CDK3, CDKN1B, CHEK2, CPAP, CREB1, CREBBP, CRK, CSNK1A1, CSNK2A1, CSRP3, CTBP1, CTNNB1, CYP17A1, DHH, DLL1, DSP, DVL1, E2F1, EEF1G, EIF2AK3, ELK1, EP300, EPHA4, ESR1, ETS1, ETS2, FAR1, FGF1, FGF17, FGF18, FGF3, FGF4, FGF5, FGF6, FGF7, FGF8, FGF9, FGFR1, FGFR2, FHL2, FOXA2, FZD1, GATA1, GCM1, GFI1B, GLI1, GLI2, GSK3B, HDAC1, HDAC2, HDAC3, HDAC5, HIF1A, HIPK2, HSP90AA1, IGFBP1, IHH, JAG1, JUN, KLF4, KMT2A, KMT2D, KPNA2, KRT5, KRT6A, LRP6, MACF1, MAML1, MAML2, MDC1, MEN1, MFNG, MVP, MYC, MYOD1, NCAM1, NCOR1, NFE2L2, NLRP1, NOTCH2, NR3C1, PIK3R1, PLCG1, PLPP1, PLPP2, PLPP3, POLR2A, PPP2R2B, PRKACA, PRKCD, PTCH1, PTCH2, RAC1, RBBP4, RBBP7, RELA, RPS6KA1, SHH, SLC27A2, SMAD1, SMAD2, SMAD3, SMAD4, SMARCA4, SMO, STAT1, STAT3, STAT5A, STAT5B, STK36, SUFU, SUV39H1, TCHP, TLE1, TLE5, TP53, TUBA4A, TUBB, TUBG1, VIM, WNT1, YWHAE, ZIC1, ZIC2

Column: cir-144-1409-s001.xlsx-1H_Data_source_SupFig_IIE-Unnamed_0
Genes (417): ABL1, ACAA1, ACTA1, ACTB, ACTN1, ADAM10, ADGRB2, AGPAT1, AGPS, AKT1, ANAPC10, ANAPC2, ANK3, ANKRA2, ANTXR1, ANTXR2, AP1B1, APC, APH1A, APH1B, AR, ARHGAP1, ARID1B, ARL4D, ARNT, ARRB2, ASH2L, ATF1, ATF7IP, ATN1, ATR, AXIN1, BCAR1, BCL2, BCL9L, BDP1, BRCA1, BRCC3, BRF1, BTBD2, CABLES2, CACNA1A, CALM1, CAMK2A, CAMK2B, CAMK2G, CASP1, CASP2, CASP4, CASP9, CBL, CCDC85B, CCDC88C, CCNA1, CCNA2, CCNB1, CCNC, CCND1, CCNE1, CDC16, CDC27, CDC42, CDC45, CDH2, CDK2, CDK3, CDK4, CDK7, CDKN1B, CEBPB, CHD4, CHEK2, CITED1, CITED2, CKS1B, CNTN1, CNTNAP2, COL4A3, CPAP, CR2, CREB1, CREBBP, CRK, CRKL, CSK, CSNK1A1, CSNK1D, CSNK1E, CSNK2A1, CSNK2A2, CTBP1, CTNNB1, CTR9, CUL1, CUL5, DAB2, DAXX, DAZAP2, DENND2B, DES, DHH, DLG1, DLG3, DLG4, DLGAP4, DLL1, DSP, DTX1, DVL1, DVL3, DYNC1H1, DYNLL1, E2F1, E2F2, E2F3, E2F4, E2F5, EEA1, EEF1A1, EEF1G, EGFL7, ELK1, EP300, EPHA4, ESR1, ESR2, ETS1, ETS2, FAR1, FBLN2, FGF1, FGF17, FGF18, FGF2, FGF3, FGF4, FGF5, FGF6, FGF7, FGF8, FGF9, FGFR1, FGFR2, FGFR4, FHL2, FHOD1, FN1, FOXA2, FOXM1, FURIN, FZD1, GATA1, GATA3, GATAD2B, GCM1, GFI1B, GIPC1, GLI1, GLI2, GLI3, GNAI1, GNB1, GNPAT, GPC1, GRAP2, GRB2, GRK2, GSK3B, HCK, HDAC1, HDAC2, HDAC3, HDAC5, HDDC3, HGS, HIF1A, HIPK2, HIRA, HK2, HNF4A, HOXA9, HSP90AA1, HSPA8, IGF1, IGF2, IHH, INS, INSR, IRF3, ITGA6, ITGAV, ITGB1, ITGB3, JAG1, JAG2, JAK1, JAK2, JUN, JUP, KHDRBS1, KLF2, KLF4, KMT2A, KPNA2, KPNB1, KRT18, KRT5, KRT6A, KRT8, LAMA4, LAMA5, LAMC1, LEF1, LFNG, LHX2, LRP2, LRP2BP, LRP6, LZTS1, MACF1, MAF, MAML1, MAML2, MAML3, MAPK1, MAPK3, MBD2, MDC1, MDM2, MED6, MEF2A, MEF2C, MEN1, MFNG, MNAT1, MSX1, MX1, MYC, MYO16, MYOC, MYOD1, NCAM1, NCK2, NCOA6, NCOR1, NCSTN, NEFL, NEK2, NFATC2, NFE2L2, NFKB1, NLRP1, NMI, NOD1, NOTCH1, NOTCH2, NR3C1, NRXN1, ORC1, PAPPA, PAX5, PCNA, PIK3R1, PIK3R2, PKD1, PKM, PLCG1, PLK1, PLPP1, PLPP2, PLPP3, PML, POLA1, POLR2A, POLR2E, POLR2F, POLR2H, POLR2K, POLR2L, POLR3A, POLR3B, POLR3D, POLR3E, POLR3F, POLR3H, POU1F1, POU2F1, PPM1A, PPP1CA, PPP2CA, PPP2R1A, PPP2R2B, PRKACA, PRKCA, PRKCD, PRKD1, PRPF40A, PSAP, PSEN1, PSEN2, PSENEN, PSMD11, PSMD4, PSMD8, PSME3, PTCH1, PTCH2, PTK2, PTPN11, PXN, RAB11A, RAC1, RB1, RBBP4, RBBP7, RBL1, RBL2, RBPJ, RELA, RFC1, RHOJ, RIT1, RLF, RPS14, RPS27A, RPS6KA1, RPS6KB1, RRAD, RUNX2, RUVBL1, SAP18, SAP30, SBF1, SERPINE1, SERTAD2, SHC1, SHH, SI, SIN3A, SIN3B, SIPA1L1, SKI, SKIL, SKP1, SLC27A2, SLC2A1, SLC2A2, SLC2A3, SLC2A4, SMAD1, SMAD2, SMAD3, SMAD4, SMAD7, SMAD9, SMARCA2, SMARCA4, SMO, SNAPC5, SNIP1, SNW1, SOCS1, SOS1, SP1, SRC, STAT1, STAT3, STAT5A, STAT5B, STAT6, STK36, STX6, SUFU, SUV39H1, SYNGAP1, TBP, TCF12, TCF3, TCHP, TDP2, TFDP1, TFE3, TLE1, TLE5, TLN1, TOPBP1, TP53, TP73, TRIP10, TRPC7, TSC1, TSC2, TUBA4A, TUBB, TUBG1, UBA52, UBC, UBE2D3, UBQLN4, VIM, WAS, WNT1, XPO1, XRCC6, YWHAB, YWHAE, YWHAG, YWHAH, YWHAQ, YWHAZ, YY1, ZBTB17, ZFYVE16, ZFYVE9, ZIC1, ZIC2, ZMYND11

Column: cir-144-1409-s002.xlsx-2B_DEGs_nRNAseq-Gene_Symbol
Genes (1496): AAGAB, AARD, AASS, ABCA2, ABCB4, ABCB7, ABHD11, ABHD18, ABHD2, ABL2, ABLIM1, ABR, ABT1, ACAA1, ACAT2, ACSL4, ACSS2, ACSS3, ACTR5, ACTR8, ADAMTS9, ADCY5, ADD2, ADGB, ADGRD1, ADGRF1, ADGRG6, ADNP2, ADSS2, AGFG1, AGGF1, AGL, AGO4, AGPAT3, AGPAT4, AK5, AKAP12, AKAP8, AKIP1, AKR1E2, ALDH18A1, ALDH3B1, ALG12, ALG2, ALKBH3, ALPL, AMACR, AMHR2, AMZ2, ANAPC15, ANAPC4, ANKDD1B, ANKIB1, ANKLE1, ANKRD10, ANKRD16, ANKRD30A, ANKRD30BL, ANKRD36, ANKRD36C, ANKRD39, ANKRD40, ANKRD40CL, ANKRD45, ANKRD49, ANKRD7, ANO5, ANPEP, ANXA2, AP1M1, AP3S2, AP4E1, APC, APOBEC2, APOL4, AQP11, AQP7, AQR, ARAP2, ARF4, ARF6, ARG1, ARHGAP19, ARHGAP29, ARHGAP45, ARHGEF9, ARID4B, ARID5B, ARL2BP, ARL6IP1, ARMC1, ARMCX3, ARMCX6, ARPC2, ARPC5, ARPC5L, ART3, ASAP1, ASB1, ASB16, ASB2, ASPM, ASTE1, ASXL2, ATAD3B, ATAD3C, ATE1, ATG14, ATG5, ATG9A, ATN1, ATOH8, ATP10D, ATP11B, ATP13A4, ATP13A5, ATP2A2, ATP2B2, ATP2C1, ATP5F1E, ATP6V1E2, ATP7B, ATPSCKMT, ATXN1L, ATXN3, ATXN7, AUH, B3GAT2, BATF3, BAZ1A, BBIP1, BCLAF1, BEST4, BEX3, BEX4, BIRC2, BIVM, BMERB1, BMP5, BNIP3L, BOD1, BPHL, BPTF, BRD2, BRD9, BTAF1, BTC, BTG1, BTG3, BUB1B, BUD23, C10orf88, C12orf56, C12orf75, C16orf96, C17orf75, C19orf25, C1orf226, C1orf54, C21orf91, C2orf69, C5AR1, C6orf120, C8orf76, CA1, CA14, CAB39L, CACFD1, CACNA1B, CACNA1D, CACNA2D1, CACUL1, CACYBP, CADPS, CALML4, CAMK2D, CAMSAP1, CAPN7, CAPRIN1, CARM1, CASD1, CASP2, CASP6, CASS4, CAST, CASTOR1, CBR1, CBX7, CC2D2B, CCDC102A, CCDC112, CCDC127, CCDC14, CCDC141, CCDC144A, CCDC18, CCDC186, CCDC43, CCDC50, CCDC69, CCDC82, CCDC86, CCDC88A, CCDC91, CCDC97, CCL28, CCL5, CCN2, CCNG1, CCNH, CCSER2, CCT6A, CD109, CD164, CD1D, CD300A, CD37, CDADC1, CDC20, CDC25A, CDC27, CDC40, CDC42EP2, CDC5L, CDC7, CDCA3, CDCA7, CDH13, CDK4, CDK5RAP1, CDK7, CDK8, CDKN2AIP, CDON, CDS2, CDYL2, CEACAM19, CEBPG, CELSR3, CEMIP, CENPN, CENPO, CEP120, CEP135, CEP57, CEP57L1, CEP78, CERS1, CERT1, CETP, CFAP126, CFAP161, CFAP97D1, CGGBP1, CHD1L, CHMP4A, CHST11, CIAO1, CILK1, CLCN5, CLDN10, CLEC17A, CLEC20A, CLEC4E, CLHC1, CLN5, CLTCL1, CMC2, CMTM3, CMTM6, CNBP, CNGB3, CNIH1, CNKSR3, CNNM3, CNOT10, CNOT11, CNOT6, CNTF, COA6, COG8, COL11A1, COL19A1, COL21A1, COL28A1, COMMD8, COPB2, COQ10A, CORO2A, COX11, CPAP, CPNE1, CPNE2, CPNE3, CPNE8, CPOX, CPSF4L, CPXM2, CREBZF, CREM, CRTC3, CRY2, CSGALNACT2, CSRNP3, CSTF3, CTDSP2, CTH, CTNNA3, CTNND2, CTR9, CTSZ, CUL2, CUL4B, CXCR4, CXXC5, CYB561, CYP1A2, CYP2D6, CYP2R1, CYP4F12, CYP4V2, CYRIA, DAB1, DAPK2, DARS1, DBP, DCAF11, DCAF13, DCLRE1A, DCTD, DCUN1D4, DDI2, DDIT4, DDX1, DDX20, DDX21, DDX24, DDX5, DDX59, DDX60L, DENND10, DENND1B, DENND2B, DENND4C, DEPDC1, DEPDC7, DERA, DERL2, DGKH, DGKQ, DHX32, DHX57, DIAPH3, DIMT1, DIP2B, DIPK1C, DIRAS1, DIS3, DIS3L, DNAH14, DNAJB11, DNAJC24, DNAJC6, DNM1L, DOCK3, DOP1A, DORIP1, DOT1L, DPH3, DPP3, DPP4, DPY19L4, DPYSL4, DR1, DRAP1, DRC10, DRC11, DRC5, DUOX1, DUSP6, DYNC2H1, DYNLT3, DYRK4, DZIP3, E2F3, E2F6, ECHDC1, ECI2, EDA2R, EDRF1, EFNB2, EFNB3, EGLN1, EHHADH, EID2, EIF1, EIF4A2, EIF4E2, EIF4G2, EIF5, EIF6, ELF1, EME1, EMILIN3, EML4, EML6, EMP2, ENAM, ENC1, ENO3, ENOPH1, ENPP5, EOGT, EPHB3, EPHX2, EPS15, EPS8, EPS8L1, ERBB4, ERC2, ERCC5, ERCC6, EREG, ERGIC2, ERMAP, ERO1B, ERP44, ERVW-1, ESPL1, ESR2, ESRRG, ETAA1, ETFRF1, EVI2B, EXOC2, EXOC5, EXOG, EZH2, F2, F3, FAIM, FAM111B, FAM114A1, FAM114A2, FAM117A, FAM120AOS, FAM124A, FAM13B, FAM149A, FAM169A, FAM174B, FAM177A1, FAM217A, FAM241B, FAM3C, FAM53B, FAM76B, FANCM, FAR2, FASTKD1, FASTKD3, FBN1, FBXL19, FBXO17, FBXO30, FBXO38, FBXO42, FBXO6, FCAR, FCHSD1, FER, FES, FEZ2, FGD6, FH, FIG4, FITM2, FKBP6, FLRT2, FLYWCH1, FMN1, FMNL3, FMO4, FMR1, FN3K, FOLR2, FPGT-TNNI3K, FSD1L, FYB2, FYN, FYRD1, FYTTD1, G3BP1, GABARAPL1, GABRA4, GABRB1, GABRE, GALNT10, GALNT11, GALNT2, GAN, GCA, GCNA, GDAP2, GEMIN8, GEN1, GFM2, GFOD2, GFPT1, GK5, GLCCI1, GLMN, GLS, GMCL1, GMPR, GMPR2, GNA14, GNAI3, GNAT2, GNL3, GOLGA1, GOLGA8S, GOPC, GPATCH2L, GPATCH4, GPLD1, GPN1, GPR21, GPR37L1, GPR61, GPRASP2, GPRIN3, GPSM2, GPX2, GPX7, GRAMD1B, GRID1, GRPEL2, GSDME, GSPT2, GTF2B, GTF2H5, GTF3C3, GTPBP8, GUCY1A1, GYG1, GYG2, GYS1, GZF1, H2AC18, H2BC9, H3-3A, H3-3B, H6PD, HACD4, HACL2, HAMP, HCFC2, HCLS1, HDDC2, HDX, HEATR1, HEATR3, HECTD1, HES2, HEXIM1, HFM1, HINFP, HINT2, HIRIP3, HK2, HLA-DPB1, HLF, HLTF, HMGB3, HMMR, HNF4G, HNRNPA2B1, HNRNPD, HNRNPH1, HNRNPH3, HOOK3, HPS3, HPS5, HRH2, HSD11B1L, HSD17B11, HSD17B8, HSF2, HSPA13, HSPB8, HSPG2, HUS1, HYPK, IARS1, IBA57, ICA1, IDI2, IFT88, IGDCC3, IGF2BP1, IGF2BP3, IK, IKZF2, IL11, IL1A, INF2, ING2, INPP4B, INPP5F, INPP5K, INTS6L, IPO11, IPO9, IRAG2, ITGA5, ITGAD, ITGAV, ITGB8, ITIH5, IVD, IVNS1ABP, JAZF1, JKAMP, JPT1, JTB, KANSL2, KAT7, KATNBL1, KCNAB1, KCNIP1, KCNT2, KCTD20, KCTD6, KIAA1958, KIF15, KIF23, KIFAP3, KLF12, KLHL12, KLHL13, KLHL15, KLHL21, KLHL42, KLHL8, KLHL9, KLRB1, KPNA3, KRAS, KRCC1, KRT15, KRT222, LACC1, LARP4, LARP4B, LCLAT1, LCMT2, LCORL, LGALS8, LGALSL, LGMN, LHFPL2, LIN28B, LIN9, LINGO4, LMLN, LMNB1, LPGAT1, LRATD2, LRCH2, LRIG1, LRP1, LRPPRC, LRRC14B, LRRC17, LRRC40, LRRC42, LRRCC1, LRRN3, LRRN4CL, LTB4R2, LTV1, LUC7L, LYVE1, MAFG, MAK, MALT1, MAN1C1, MANF, MAOA, MAP10, MAP1B, MAP2K7, MAP3K2, MAP7D1, MAP9, MAPK7, MAPKAPK3, MARCHF5, MARCHF8, MARK2, MASP1, MAVS, MBIP, MBOAT2, MCL1, MCM3, MCM6, MCRS1, MCTP1, MDH1, MDK, ME2, MED14, MED23, MED25, MED28, MEGF6, MEIS1, MEOX1, MEST, METTL14, METTL15, METTL21A, METTL4, MEX3C, MFAP5, MFHAS1, MGST1, MICAL3, MIGA2, MINDY1, MIS18BP1, MLLT1, MLLT3, MLLT6, MMD, MMP15, MMS22L, MMUT, MNMIP1, MNS1, MOGAT3, MPC1, MPHOSPH6, MPRIP, MRI1, MRNIP, MRPL17, MRPL18, MRPL27, MRPL32, MRPL35, MRPL48, MRPL9, MRPS22, MRPS28, MRPS35, MS4A10, MSANTD4, MSH6, MSI2, MSL3, MSTO1, MT1E, MTERF1, MTERF2, MTHFSD, MTIF2, MTMR7, MTMR9, MTPAP, MYD88, MYEF2, MYL7, MYLIP, MYO1D, MYO6, MYSM1, MZF1, N4BP2, NAA16, NAA25, NAA38, NACC1, NADK2, NAE1, NAP1L1, NAP1L3, NARS1, NASP, NATD1, NBAS, NBPF3, NCAPG, NCBP2, NCBP3, NCF4, NCOA2, NCOR2, NDUFAF7, NEK3, NEK7, NEO1, NFIX, NFKBIA, NGDN, NGRN, NHLRC3, NIBAN1, NIFK, NINJ1, NIPSNAP3A, NIPSNAP3B, NKX2-5, NLRP2, NMUR2, NNMT, NOL4L, NOL7, NOS1AP, NR2C1, NR4A1, NRBF2, NRG4, NSMAF, NSUN3, NSUN4, NSUN6, NT5C2, NT5DC1, NUB1, NUDCD2, NUDT12, NUDT16, NUDT22, NUP107, NUP37, NUP43, NXPE3, NXT1, OARD1, OAS3, OCRL, ODF2L, OPA1, OPN1SW, OPTN, OSBPL3, OSBPL5, OSTC, OTUB2, OXA1L, OXLD1, PABPC4L, PABPN1, PACRGL, PAFAH1B1, PAFAH2, PAG1, PALB2, PAMR1, PANK3, PAQR3, PARN, PARP12, PAX8, PBDC1, PCDH17, PCDH9, PCF11, PCGF6, PCID2, PCLO, PCNX1, PCSK5, PCSK7, PDE1C, PDE8B, PDGFC, PDHA1, PDIK1L, PDK1, PDK3, PDP1, PDS5A, PDSS1, PDSS2, PEBP4, PECR, PEF1, PEX1, PEX12, PEX14, PEX26, PEX3, PEX6, PFKFB3, PFN4, PGAP1, PGBD1, PGBD4, PGK1, PGM3, PGS1, PHACTR2, PHC3, PHF20L1, PHF23, PHF3, PHLPP2, PIGM, PIP4K2A, PIP5K1C, PITHD1, PKD1L3, PKD2L2, PLAAT1, PLAAT3, PLAAT4, PLBD1, PLCD1, PLCD3, PLCXD3, PLD2, PLEKHD1, PLEKHG4B, PLEKHG5, PLEKHH3, PLK4, PLOD1, PLPP3, PLRG1, PLXNB2, PM20D1, PMEPA1, PMS2, PNPLA7, POC5, PODXL, POGK, POGLUT1, POLE, POLG2, POLI, POLR2J3, POLR2K, POLR3B, POMT2, PON2, POP1, POPDC3, PPFIA2, PPFIBP1, PPIG, PPIL4, PPP1R3A, PPP6R1, PRC1, PRDM15, PRDM6, PRDM8, PRG4, PRKAA1, PRKCB, PRKDC, PROCA1, PROM1, PRPF19, PRPF39, PRPF40A, PRPS2, PRRC1, PRSS8, PSMA1, PSMB4, PSMB6, PSMC2, PSMC6, PSMD14, PSMD9, PSME3IP1, PTP4A3, PTPA, PTPRG, PTPRH, PTPRS, PTRH2, PTS, PWP1, PWWP2A, PYCR1, PYROXD1, QNG1, QPCTL, QRSL1, R3HDM1, RAB11B, RAB11FIP2, RAB18, RAB32, RAB36, RAB3GAP2, RAB3IP, RABGGTB, RABIF, RABL3, RACGAP1, RAD1, RAI14, RALGDS, RALGPS2, RAN, RANBP6, RAP1A, RAP2C, RAPH1, RASA1, RASGEF1A, RASGRP4, RASL11B, RASSF9, RAVER2, RBAK, RBBP4, RBIS, RBM24, RBM26, RBM42, RBM45, RBM7, RBMS1, RBMX2, RBMXL1, RCAN1, RCN3, RDH13, RECK, RECQL4, REEP4, RERGL, REXO2, RFFL, RFTN1, RFX7, RHOBTB1, RHOQ, RHOU, RIC8A, RIC8B, RICTOR, RIMKLB, RIOK1, RIOK3, RIPOR2, RMDN3, RMP64, RNF112, RNF121, RNF138, RNF146, RNF150, RNF170, RNF185, RNF19A, RNF214, RNFT1, ROBO3, ROCK1, ROR1, RORA, RORC, RPAP3, RPE, RPL17, RPL22L1, RPP25L, RPP30, RRAGB, RREB1, RSBN1L, RTN3, RTN4, RYBP, S100A14, S1PR1, SACK1F, SACS, SAMD8, SAMHD1, SATB1, SATL1, SAV1, SAXO2, SC5D, SCAND3, SCFD2, SCLT1, SCN3A, SCOC, SCYL2, SDC4, SDE2, SDHAF3, SDR42E1, SEC23B, SECISBP2, SELENON, SELENOS, SEMA3A, SEMA3C, SEMA6C, SEPSECS, SERPINB8, SERPINB9, SF3A3, SF3B1, SF3B4, SF3B6, SGCA, SH3D19, SH3GLB1, SH3KBP1, SH3PXD2B, SH3RF3, SIGLEC11, SIGLEC9, SINHCAF, SKIC2, SKIDA1, SKP2, SLC11A2, SLC18A2, SLC22A23, SLC24A1, SLC24A5, SLC25A12, SLC25A19, SLC25A27, SLC25A3, SLC25A32, SLC25A41, SLC26A5, SLC26A9, SLC27A1, SLC28A3, SLC29A1, SLC35B1, SLC3A1, SLC41A1, SLC41A3, SLC47A2, SLC48A1, SLC6A14, SLC7A8, SLC7A9, SLC8A1, SLC9A8, SLF1, SLU7, SLX4IP, SMAGP, SMARCA5, SMARCAD1, SMC2, SMC4, SMC5, SMC6, SMCO4, SMG8, SMIM11, SMIM15, SMIM20, SNRK, SNRPC, SNX14, SNX33, SNX7, SOCS4, SOCS6, SORBS2, SOX13, SPAG1, SPAG16, SPATA46, SPATA6, SPDYE2B, SPIN3, SPIN4, SPINK13, SPINK5, SPIRE1, SRCIN1, SRRM4, SRSF10, SRSF11, SRSF2, SRSF6, SRSF7, SRSF8, SSX2B, ST3GAL6, ST6GAL1, STAB2, STAT1, STIM1, STK11, STK11IP, STK31, STK39, STN1, STRN, STX10, STX3, STX7, STXBP5, STXBP6, SUCLA2, SUCLG1, SUCO, SUGT1, SULF2, SUN1, SUPT3H, SUPT7L, SUZ12, SWT1, SYNGR2, SYNPO2L, SYPL2, SYTL2, TAB3, TAC4, TACC1, TACO1, TADA1, TAF1D, TAF2, TAF5, TANC2, TANGO6, TAOK1, TARBP1, TARS1, TARS2, TAS2R10, TAS2R50, TAS2R8, TASL, TAX1BP1, TBC1D9, TBCE, TBCK, TBL1XR1, TBPL1, TCEAL3, TDP2, TDRD7, TDRP, TEC, TECR, TECRL, TEKT3, TENM2, TENM4, TENT5C, TERB2, TEX261, TEX29, TFB1M, TFG, TFRC, TGFBR3, TGIF1, TGS1, THAP10, THAP9, THBS3, THEMIS, THOC1, THOC2, THUMPD1, TIA1, TIAL1, TICRR, TIGD6, TIMELESS, TIMM8A, TINAGL1, TINF2, TIPARP, TIPE1, TLE5, TLR1, TMCC2, TMED8, TMEM109, TMEM117, TMEM130, TMEM139, TMEM143, TMEM168, TMEM176A, TMEM183A, TMEM213, TMEM237, TMEM263, TMEM71, TMPRSS2, TMTC1, TMX3, TNFRSF25, TNS3, TOPORS, TOX4, TP53BP2, TP53I3, TRAF3IP3, TRAF4, TRAK1, TRAPPC11, TRAPPC14, TRIB1, TRIM24, TRIM33, TRIM6, TRIT1, TRMT2B, TRNT1, TRO, TRPC1, TRPM3, TRPT1, TRUB1, TRUB2, TSEN34, TSPAN17, TSPAN31, TTC33, TTC36, TTF1, TTK, TTYH3, TUB, TUBB2A, TUBE1, TUBGCP5, TUG1, TUSC3, TVP23B, TWF1, TXLNG, TXNL4B, UACA, UBA3, UBA5, UBA6, UBE2J1, UBE2N, UBE2Q2, UBOX5, UBP1, UBQLN2, UBR1, UGP2, UGT2B15, UNC79, UNC80, UNC93B1, UPK3B, UPRT, USHBP1, USP14, USP16, USP25, USP47, USP51, USP53, USP6NL, USP8, USPL1, UTP3, UTS2, VAPB, VBP1, VCPIP1, VDAC3, VENTX, VGLL4, VHL, VMA22, VPS37A, VPS39, VPS41, VPS50, VPS51, VRK3, VTA1, VTI1A, VWC2, WARS2, WBP11, WDR11, WDR25, WDR35, WDR37, WDR48, WIPF3, WNK3, WNT7A, WRN, WWC2, XBP1, XIRP2, XKR4, XPOT, XRCC3, YARS2, YME1L1, YTHDC2, YWHAH, YY2, ZACN, ZBTB1, ZBTB11, ZBTB2, ZBTB24, ZBTB25, ZBTB37, ZBTB41, ZBTB9, ZC2HC1C, ZC3H11A, ZDHHC13, ZDHHC6, ZFAND3, ZFAND6, ZFC3H1, ZFP28, ZFP3, ZFP69, ZFP69B, ZFYVE16, ZGRF1, ZHX1, ZIK1, ZIM3, ZKSCAN2, ZKSCAN8, ZNF10, ZNF12, ZNF174, ZNF180, ZNF211, ZNF222, ZNF268, ZNF277, ZNF281, ZNF30, ZNF311, ZNF326, ZNF334, ZNF34, ZNF37A, ZNF408, ZNF441, ZNF449, ZNF461, ZNF480, ZNF483, ZNF518A, ZNF518B, ZNF529, ZNF546, ZNF562, ZNF569, ZNF572, ZNF583, ZNF597, ZNF605, ZNF613, ZNF665, ZNF670, ZNF699, ZNF706, ZNF711, ZNF730, ZNF732, ZNF75A, ZNF773, ZNF777, ZNF816, ZNF850, ZSCAN21, ZSWIM6, ZWILCH

Column: cir-144-1409-s002.xlsx-2D_Data_source_Fig_2G-Unnamed_7
Genes (53): APC, ASPM, ATM, ATRX, AURKAIP1, AURKB, BLM, BMP4, BMP7, BUB1, BUB1B, BUB3, CENPF, CHEK1, CHMP4C, CSNK2A1, CSNK2A2, DMRT1, E2F7, E2F8, FBXO43, FBXO5, HORMAD1, INTU, KLHL22, LIF, MAD1L1, MAD2L1, MAD2L2, MSH2, MTBP, MYC, NME6, PLK1, PRKAR1A, PSMG2, PTCH1, PTTG1, RAD1, RPS6KA2, SUSD2, TERF1, TEX14, TNKS, TOM1L1, TOM1L2, TPR, TTK, TXNIP, VPS4A, ZFYVE19, ZNF207, ZW10

Column: cir-144-1409-s002.xlsx-2D_Data_source_Fig_2G-Unnamed_8
Genes (20): APC, ASPM, AURKB, BLM, BUB1, BUB1B, CENPF, CHEK1, E2F7, E2F8, MSH2, MYC, PSMG2, PTTG1, RAD1, RPS6KA2, TNKS, TPR, TTK, TXNIP

Column: cir-144-1409-s002.xlsx-2D_Data_source_Fig_2G-Unnamed_9
Genes (39): ABRAXAS2, ARHGEF10, AURKB, AURKC, BIRC2, BIRC3, BIRC5, BIRC7, CDC14A, CHEK2, CLASP1, FLNA, GOLGA2, KIF11, KIF23, KIF2A, KIF3B, KIF4A, KIF4B, KIFC1, KPNB1, MAP9, MYBL2, NEK2, NLRC4, OFD1, PIBF1, RAB11A, RACGAP1, RHOA, SPICE1, TPX2, TUBGCP2, TUBGCP3, TUBGCP4, TUBGCP5, TUBGCP6, XIAP, ZNF207
